Paper: PMC8370841
Source: Rummagene, which extracts columns of genes from supplementary tables. Genes are given as human symbols even where the study used another organism, and not in the table's order.

Column: fgene-12-644694.nxml--Unnamed_1
Caption: proprietary software containing an algorithm of 104 key genetic variations from 54 genes (see **Table 1**)  List of genes and variants tested under Report® test panelCYP2C19CYP2C9CYP2D6CYP2B6F5SLCO1B1VKORC1CYP1A2CYP3A4CYP3A5APOEABCB1ADRA2AADRB1ADRB2BDNFCACNA1CCNR1CHRNB2COMTCOQ2DRD1DRD2DRD3FAAHFKBP5GNB3GRIA1GRIK4HLA-BHSPG2HTR1AHTR2AHTR2CMC4RMTHFRNEDD4LOPRD1OPRM1PRKCAPOLGRGS4SACM1LSLC6A4SLC6A2SCN1ASCN2ATPH1TPH2UGT1A4UGT2B15YEATS4ZNF804A
Genes (53): ABCB1, ADRA2A, ADRB1, ADRB2, APOE, BDNF, CACNA1C, CHRNB2, CNR1, COMT, COQ2, CYP1A2, CYP2B6, CYP2C19, CYP2C9, CYP2D6, CYP3A4, CYP3A5, DRD1, DRD2, DRD3, F5, FAAH, FKBP5, GNB3, GRIA1, GRIK4, HLA-B, HSPG2, HTR1A, HTR2A, HTR2C, MC4R, MTHFR, NEDD4L, OPRD1, OPRM1, POLG, PRKCA, RGS4, SACM1L, SCN1A, SCN2A, SLC6A2, SLC6A4, SLCO1B1, TPH1, TPH2, UGT1A4, UGT2B15, VKORC1, YEATS4, ZNF804A
